Paper: PMC8817563
Gene lists read by software from the paper's tables and supplementary files (Rummagene). Names were converted to human gene symbols, whatever the organism studied; row order is not kept.

Column: 12885_2022_9209_MOESM6_ESM.docx-0-Gene
Caption: (including sex, age at diagnosis, TNM stage, grade, weight and height), a total of **2**  Additional file 6: Table S2. Multivariate Cox regression analysis of GRGs independently associated with HCC prognosis
Genes (10): ABCB6, ANKZF1, B3GAT3, G6PD, HMMR, KIF20A, ME1, NUP85, SAP30, STC2
